Paper: PMC12211803
Gene lists read by software from the paper's tables and supplementary files (Rummagene). Names were converted to human gene symbols, whatever the organism studied; row order is not kept.

Column: 13023_2025_Article_3858.nxml-Table_2-Gene
Genes (5): COL1A1, COL1A2, COL3A1, COL4A2, TNXB
